Gene lists read by software from the paper's tables and supplementary files (Rummagene). Names were converted to human gene symbols, whatever the organism studied; row order is not kept.

Genes (7): JAZF1, BCL11A, HNF1B, KLK3, SLC45A3, TIMM23B, MMP7
Column: 2186-3326-83-0183.nxml--Gene
Caption: ****  Associations of previously reported PSA-related GWAS loci with the PSA levels in the present study(intergenic)SLC45A3BCL11AJAZF1RP11-382A18.1TIMM23BMMP7DLEU1HNF1BKLK3

Paper: PMC7938099
